Paper: PMC7077871
Source: Rummagene, which extracts columns of genes from supplementary tables. Genes are given as human symbols even where the study used another organism, and not in the table's order.

Column: ppat.1008333.s003.xlsx-Sheet1-PE-Cy7
Caption: immune cells isolated from blood, LNs, and intestine was performed using fluorescently conjugated mAbs (**S3**)  Flow cytometry antibody panels.(XLSX)  Click here for additional data file
Genes (5): CD28 CD80 CXCR3 IL3RA NCAM1
